Paper: PMC9209462
Source: Rummagene, which extracts columns of genes from supplementary tables. Genes are given as human symbols even where the study used another organism, and not in the table's order.

Column: 41420_2022_Article_1087.nxml--Immune_cell_type
Caption: with numerous already known immune activation markers, which are reported in detail in Table **1**  TGM2 expression and tumor immune microenvironment activation in SKCMGeneral T-cell activationCD3ECD4 + T cells (Th1 and Th2)HLA-DMBHLA-DRATGF- βCRTAMIL12AIL12BDendritic cells (DCs)CCL4CCL5CD40LCD40Neutrophils (N1 population)CSF2CSF3CCL3TNFαICAM1TNFRSF4CXCL10PRF1GBP5GZMAIRF1LAG3NKG7PSMB10Multiple immune cells activation (in melanoma)IFNGCXCL13
Genes (25): CCL5 LAG3 CD3E HLA-DRA GZMA IRF1 GBP5 CXCL13 CSF2 PRF1 CCL3 CD40LG CSF3 PSMB10 CRTAM TNFRSF4 IFNG ICAM1 HLA-DMB IL12B CXCL10 CCL4 CD40 IL12A NKG7
